Paper: PMC5955399 (part 2 of 3)
Gene lists read by software from the paper's tables and supplementary files (Rummagene). Names were converted to human gene symbols, whatever the organism studied; row order is not kept.

Column: oncotarget-09-23274-s003.xlsx-iii_allcells_postcc_clustr_75-Unnamed_0
Caption: differential gene expression in glucose- versus fructose-cultured ITGA6-expression cells. For full gene list see **Supplementary Figure 5Av**
Genes (1039): ATP1B3 RCN2 TRIM37 HLA-DRB5 ITGA11 ALDH3A2 NPC2 S100A13 PPP4R3B CYP2E1 HLA-DMB HECTD1 ANKZF1 WASHC2C EEF1A1 MXI1 RPL18A COPG1 TTC3 EDARADD FNBP4 PHF8 ATF6 TXN ATXN2 CD99L2 SLC30A9 SOCS4 BAIAP2 ZNHIT6 VEGFA GPATCH4 MAP4K4 PKM SNRPD2 IGF2R CAV1 SSBP1 JUNB SLC25A37 RAI14 PPT2 KDM5B UBAP2 TLE3 NDUFA3 BCAT1 SMARCA5 CHML PTPN11 JUN TSC22D1 PROCR UACA HNRNPR FOSL1 CANX FIS1 XPC SF3B1 SLC38A2 MED4 HINT2 SAA1 BRCC3 CST1 PTMS SHISA2 RPL3 NOG POLR1D TRIB2 FARSA CCDC69 RPA3 MARF1 PTEN SMARCC2 MAP4 COX5B TCEAL4 AKIP1 MOCS2 CDKN1A FTSJ3 CSF3 DCTD BIRC2 CHMP4B MTHFD2L GTF2H5 CHCHD2 NECTIN2 WDR83OS ACIN1 ANXA5 KDELR2 SH3GLB1 HPCAL1 NIPBL TMEM160 CHD8 CDV3 MGST3 MAD1L1 WIPF2 SNRPF ATP5F1E TTC1 PSMC3 CSGALNACT2 DNAJC7 TIA1 RBM28 DAP STX2 MAP1B SLC12A2 MYOF ZNF608 BNIP3 TMEM165 SETX RPAIN LRRC75A NPTN FAM107B PRDX1 HLA-DRB1 SLC16A3 DHX36 EXOC5 CEP290 IGFBP7 BRD3 HIPK2 SUMO2 MT1E PRP4K MIS18BP1 S100A4 WBP11 AKAP8L GNG12 IFI30 HINT1 LGALS1 MFSD2B SNRNP200 SRGN CTTN TUT7 TUBA1A DCP2 AP2S1 REV1 TEAD1 NQO1 PNN ODF2L CXCL8 TIMM23 DHX16 MT1X SEC31B SERP1 TFAP2C NDUFAF8 ZMYND11 GSPT1 SAA2 TUSC2 DST ARL6IP1 PSMB6 ADSS2 GATAD2B SEMA3C POMP CUL5 NRP1 PSMB9 IPO7 ADORA2B ENO1 HP1BP3 SUPT5H RPL41 RER1 PHF6 HLA-DQB1 USP53 RPLP1 VAMP8 CAVIN3 SPATS2L RPS4X FXR1 SREBF1 AGR2 SMARCA4 GOLGB1 UBE2R2 TXNRD1 S100A6 RESF1 MAT2B TAOK3 DLG3 SLC20A1 SERPINA1 STOML2 XRN2 NFIC HSPH1 EIF3A LOXL2 AKAP9 TNFRSF21 SAFB2 SMG1 EEF1B2 HLA-E ITCH GALNT1 PRSS23 PDZD11 ODC1 PIAS1 PEG10 CLINT1 ZNF354A YBX3 PLOD2 TES SUCO ZFR DNM1L TCF20 HSPA8 AKAP13 SH3BGRL3 SLF2 YES1 STT3A CD82 TNFRSF12A DAD1 PHF20L1 SMARCAD1 PSME3 MRPL28 ZNF106 PPP4R3A HMGA1 DVL1 NARS1 GPX3 OGFR MRPS33 NOP56 RNPC3 NAMPT BTF3 EIF4EBP1 ING2 CUEDC2 LARP1 PLCG1 SRP72 ZRANB2 TLN1 SPAG9 ATP5MF DYNC1LI2 TMX4 RERE GNB2 RBFOX2 ILRUN PRPF38B SREK1 SDC4 MAPKAPK3 SPRY1 PTP4A2 KRT10 MTR SLTM BMF MAP4K5 PFKP RBM6 PLEK2 PTPRM LCORL UQCR10 DPH3 ACTB RPL12 SERTAD3 HSPD1 NREP MEF2A TAF15 HUWE1 SYNGR2 JAK1 IFITM2 PTCD3 DNAJA1 EPRS1 S100A16 MMP11 CEP350 SPART SMARCA1 IL13RA1 CTTNBP2NL BMS1 STAT2 UBC TUFM SRSF5 ARHGAP12 HNRNPH1 CCNI SYNJ2 PHLDA2 NME1 BOLA3 SF3A3 TFPI2 FEZ2 MFAP1 ABRACL ESCO1 LIMCH1 FOXP1 RNF19A COX14 DCAF6 ATP5MG PHIP RPAP3 TXNDC17 TUBB RPL39 OGA DLX2 ZCCHC7 NCOA3 ERCC6L2 IK NCBP2AS2 IFITM3 MAGI1 GNL1 TXN2 ZC3H11A TNFAIP2 SBDS SMARCC1 TPI1 ROCK1 PGK1 PDIA4 IFIT3 YME1L1 CDK12 IDI1 NOL7 NIN SUZ12 DHX38 MMP1 ZFAND5 CEBPZ ATRX RAB11A CCDC66 NOLC1 TMOD3 ZEB1 BAX ZNF638 PSME1 TIMP3 UPP1 CD9 RPL8 EFNA5 LAPTM5 RBM5 SFPQ MTF2 SMARCE1 CIB1 MIMS2 ITGB1 ZBTB38 ARGLU1 TAOK1 ATP6V0E1 FUCA1 CTSD TAX1BP3 PBXIP1 KDM3A U2SURP RIOK3 CERS2 ACBD5 RPS2 WDR1 RPS24 CCND1 PAICS PGAM1 P4HA1 VIM RSRC2 P4HB CDK5RAP2 CFL1 SMCHD1 HSPBP1 LAMB2 RPL30 TGIF1 DNAJC25 YY1 COL13A1 PSMC2 PALLD TPBG CENPW ATOX1 ARHGDIB SMIM41 OSBPL8 DFFA CTNNB1 UQCC5 RING1 EZH2 CSTB BDNF DNAJC15 TSPAN19 RNF213 CLDND1 PTPN13 OSGEP FAM174A RPL38 BDP1 SEC31A ASH1L TMEM219 THRAP3 NHERF2 DYNC2I1 RPS3A RO60 ATP5MC1 RTRAF EZR DDX55 CCT6A DSTN RPS21 SUPT6H GPATCH8 AKAP11 CNPY3 KMT2C PHF3 CST2 ANKRD12 SRRM2 ECHDC1 SMC1A RPL9 CSE1L ECE1 PBRM1 DHX9 CSNK1A1 PRDX3 EIF4G1 PPIG SLCO4A1 TRAPPC1 KDM1A EIF4A3 CEP170 EMC8 MAL2 B4GALT1 TNFSF15 NUFIP2 KIF2A HLA-DPB1 FAM13B UBE2H SVIL TTC31 EIF5B CDH11 OAZ1 APLP2 KRIT1 R3HDM2 AFF4 MACF1 ELAVL1 DDX42 KLC2 ROCK2 SETD2 MAGI3 SUPT16H CCDC85B CCNY DDX3X FAM32A EIF6 TMEM245 LAMTOR4 KMT5B SLPI NEMF DDX39B RPL10 C6orf62 MYL6 EIF4EBP2 PPP6C BAG6 SPEN HNRNPA1 POLR2L PPP1R12A SRSF6 ALKBH7 USP22 KCTD20 ELOF1 FADS2 PKN2 RBM17 IFNGR1 TRIM44 NACA2 RARS1 LPIN2 KIAA0586 ZBED6 RNF24 CDC42BPA TUBB6 BRK1 RHOC USP34 NDRG1 TMEM205 TBL1XR1 DHX40 VPS29 CSRP1 SPTY2D1 SLC25A36 SAT1 PIGQ TCOF1 BRWD1 COPE EFCAB14 HNRNPC SCYL2 ARPC1B GPR107 GNPDA1 MZT2B MIA3 STRN3 LARS1 ASXL1 CLCN3 COPB1 ANXA2 SPTLC2 CD68 ANGPTL4 CCDC124 MTLN STC1 SART3 BTG1 FSCN1 RPLP2 RB1CC1 RAP2B NDUFB2 RPSA2 VAT1 RPSA LCN2 PXDN AKR1B1 CXXC5 MARCKS JMJD1C RIF1 RPL7L1 AKR1C3 TASOR2 COX8A ATF7IP ANKRD11 MESD ZFC3H1 S100A10 ZNF215 PDCL3 TNFRSF11B CCDC50 KCTD3 PSMC4 PLAC8 VSTM2L UBE2K MGST1 TAGLN2 FTH1 UBE3A GOLGA4 TPM3 TMED2 TPR MYH9 PTPN1 UGCG TRIP11 SMURF2 DPM3 ITGA1 NET1 UBE2L6 ATP5MJ ISCU UBA52 PDGFC HMGN2 SKIC3 ALDH9A1 MBOAT7 DDX6 DYNLL2 MIER1 RNF5 CCDC137 TAPBP NNMT CTNNBL1 P4HA2 JTB GBP2 ALCAM CD46 SLK BRD8 CMTM7 ZNF593 ERO1A SBNO1 PTGES GLB1 GON4L LDHA ZMYND8 KAT6B ARFRP1 RPL35 HNRNPU PSMF1 NKTR TXNIP LTN1 MAGED2 SERPINE2 CXCL2 MRPL24 ANKRD26 ALDH18A1 PTGES3 LAMB3 CALB2 ERRFI1 PPFIA1 YBX1 HNRNPA0 RTL8A RGS10 DDX5 HSPA1B CYBA MARK3 PDCD4 PLOD1 ILF3 SOX4 DDX24 DDX21 MLEC GALNT7 UPF3B CAVIN1 RXRB ALDOA WASHC3 CHD4 ZBED5 ZC3H13 HNRNPM PTPN12 CXCL1 SRSF4 HTATSF1 LEO1 PRXL2A CALD1 DUSP4 UBTF DIMT1 CDC5L LMAN2 TBCC BAZ1B PCM1 NARF NDUFB7 HDAC6 DHRS7 CAPG NAP1L4 ZC3H14 FLOT1 MACO1 PAK2 OSBPL9 PSME2 USP11 IMPA1 ADM ADAM8 TNRC6B CD74 IRF3 TMX1 ARHGAP29 GADD45GIP1 FRMD6 RNF44 PGRMC2 ACBD6 RPS29 CAMLG NDUFS1 TPM4 TSR1 APRT NRDC MRPL36 EIF3M ISG15 ITGA2 DDX27 ZNF292 SMIM29 PI3 GPI SCAMP3 PLAT NUCLEOLIN CCNG2 CCAR1 UBE2Q1 SHOC2 HEXIM1 BTN2A1 RPS19 BIRC3 CLPTM1L TOMM7 RPL31 BZW1 PSMB7 TFAM KMT2A SYNRG RAD21 RPS5 PAPOLA CHD2 URI1 RBBP4 FN1 GNL3 ARHGAP5 KPNA4 ERBIN GOLM1 BPTF MORF4L2 EPC1 TMEM156 AASDHPPT CLIP1 TUT4 BCAP31 CDC123 JUND ZNF33A HLA-DPA1 ARPC4 GSTO1 TIPARP RPL37A HDHD5 MMP14 MKLN1 APP FNBP1L CLTB CFAP97 TMEM123 FEN1 CPE PRRC2C ITGAE NINJ1 MEA1 MBNL1 SRSF9 MICOS10 PNPLA6 TBC1D17 RABGAP1 NASP CCN1 PPM1A DKC1 EMP3 EBNA1BP2 KTN1 GTPBP4 CDKN3 ACSL4 C1R MYO1B AKR1B10 NUMA1 C5orf24 SLC25A24 ETS1 MARCKSL1 PIH1D1 ZNF451 TSC22D4 RBM26 BBX G0S2 KIAA0232 BANF1 RPL32 ICAM1 NDNF CDA PRKDC TAX1BP1 SMIM14 SMC3 PSMD8 AR GBE1 NCOA7 GOLIM4 ZNF148 TEAD2 HMGXB3 CHMP1A TLK2 ANP32A MATR3 CDK10 PRDX5 RPL19 SOS2 SAV1 PRNP H1-0 EEA1 ANXA6 SP100 CHD3 TMPO ACAT2 NR2F1 PNKD UQCRH ARPC5L ENO2 PIK3C3 ASPH PFN1 ABCF1 TM9SF3 USP14 BOD1L1 GAPDH NANS EED SLU7 FXYD5 G6PD TMEM256 CAMSAP2 OS9 BLTP1 STK17A ANXA1 HLA-DRA PDAP1 CST3 MRPL18 RBM25 RPS15 CKAP2 CPSF2 SETD5 CREBRF ATXN7L3B SS18L1 AP3B1 MSL1 AXL VPS26A ACBD3 RANBP9 N4BP2L2 ARPC5 CAPN2 GPATCH2L STAG2 CREBBP TIMP1 GTF2F1 RBM42 PPP1CB XPA RUFY2 NR2F2 NFE2L1 NDUFB3 ZZZ3 NICOL1 WAPL ZKSCAN1 NIT2 FNBP1 LGALS3BP MORF4L1 ARLN HSP90AB1 SPCS3 DDIT4 FIP1L1 PHLDA1 GLRX2 TGOLN2 CCDC47 TOP1 ALKBH5 IL6ST ELK3 ICE1 PLIN3 LARP6 SYNCRIP GATAD2A S100A3 VRK2 BRD4 ANGPT1 GCC2 SEC61G ADAM10 SMAD5 DPP7 CFH NUDT14 PAM TCEAL3 UCHL3 NDUFA8 VIPR1 DIS3 PFKL FTSJ1 CSDE1 S100A11 MRPS15 SYNE2 LUC7L3 IGFBP4 DDAH2 HNRNPUL2 H4C3 PDIA3 RHOBTB3 COXFA4L3 MIF AK4 MRPL51 BABAM1 REST PDS5B C19orf33 COMMD3 KRT19 RNF115 HCFC1R1 C8orf33 PCYOX1 CHCHD10 LRRC8A PABPC3

Column: oncotarget-09-23274-s003.xlsx-iii_allcells_postcc_clustr_75-gene
Caption: differential gene expression in glucose- versus fructose-cultured ITGA6-expression cells. For full gene list see **Supplementary Figure 5Av**
Genes (1025): RPL7L1 STOML2 LAPTM5 SMAD5 PNN SREK1 RNF213 CUEDC2 EEA1 TMEM156 TUT7 P4HA2 CHMP1A PIK3C3 CAPG RBM26 C19orf33 FAM174A TBC1D17 PFN1 TPM3 TIMM23 NAMPT IGF2R ATXN7L3B CEP290 KIAA0232 HSPBP1 HUWE1 MAT2B TMEM123 AASDHPPT NEMF ZEB1 BABAM1 RBM25 ARHGDIB GNB2 ALDH3A2 KPNA4 SMARCC2 CDA HNRNPA0 ARL6IP1 FOSL1 NPTN FEZ2 ZNF593 TXNDC17 CHMP4B ING2 RPAP3 IMPA1 MYL6 NKTR NECTIN2 RAD21 DDX24 TGOLN2 TSC22D1 ELK3 TUSC2 SUPT6H PNKD EBNA1BP2 TMEM165 ALKBH7 AGR2 NDUFB7 NR2F1 LGALS3BP TSR1 MRPL28 HMGA1 IPO7 PPIG NIT2 AKAP13 GSPT1 PAPOLA HNRNPA1 KDELR2 WDR1 RIOK3 RPS5 SUMO2 NACA2 GALNT7 ARFRP1 IL6ST KLC2 SPTLC2 SUPT16H ATP5MG UQCRH TRIM44 ETS1 MAPKAPK3 ANXA1 DNAJC7 TMED2 PPFIA1 PSMC3 SNRPD2 GCC2 COXFA4L3 DDX21 ZBED5 TCOF1 FNBP1 NRP1 CFAP97 LARS1 LAMB2 ERCC6L2 ICE1 TEAD2 BZW1 RPL3 NOL7 REST PRKDC MT1X SBDS DDX6 CLCN3 POLR1D NDUFA3 CCT6A UPP1 DYNLL2 HLA-DRB1 LARP1 CNPY3 MAL2 KRT19 NIPBL C6orf62 CSF3 H1-0 KMT5B ROCK2 RBM42 USP14 PSMB7 AP2S1 SOX4 OAZ1 DUSP4 UBA52 MGST1 TMX4 BCAT1 MIMS2 FRMD6 MORF4L1 G6PD SLK EIF6 CALD1 SLCO4A1 CLDND1 TM9SF3 ELAVL1 RAP2B MAGI1 KIF2A DHX38 ITGA1 SHOC2 SPEN VPS26A ODF2L SRP72 PDIA3 IL13RA1 JUND BDNF PEG10 PTPN1 HLA-DQB1 SRSF5 TAPBP IFNGR1 CSRP1 RXRB COPG1 ANKRD26 FAM107B B4GALT1 NDUFAF8 DCAF6 PNPLA6 ZNF148 LIMCH1 PLEK2 ZNF638 RAI14 CDK5RAP2 PROCR NARS1 PLOD2 MIF DCP2 GBP2 ODC1 ANP32A RING1 HMGXB3 CTTN SF3B1 PFKL SERPINE2 XRN2 RAB11A ZBTB38 SMIM14 NFE2L1 PALLD SUCO ADAM8 NOG RARS1 HSPA1B UBC CEBPZ NDUFB3 TXNRD1 TRIM37 MICOS10 GSTO1 ZC3H13 RPL38 ADORA2B SETD2 SUZ12 SLF2 HLA-DPB1 RB1CC1 ZNF33A TPM4 FTSJ1 R3HDM2 KCTD3 EIF3M NR2F2 CSGALNACT2 NCOA7 SMG1 EPC1 C5orf24 RPS15 HNRNPC DST TNFAIP2 DHX9 MAP4K5 LDHA TMEM256 BIRC2 TMEM160 ACIN1 KDM3A MTR PCM1 BAIAP2 GNL1 H4C3 MAGED2 CD46 CIB1 PSMD8 RPS24 PLAC8 UACA ZC3H11A GPATCH4 AFF4 GPR107 USP11 ZMYND11 AP3B1 HLA-DRB5 FIS1 CXCL2 CAMLG ADM HNRNPH1 ATP5F1E HNRNPU TAOK3 CKAP2 SDC4 SEC31B MARK3 BMF MRPL24 HINT1 RBM28 PDIA4 TIMP1 OGFR EIF4EBP2 ARHGAP5 NCOA3 NCBP2AS2 RHOBTB3 BTF3 TMPO S100A11 TUT4 MACO1 PBRM1 SMARCA5 SYNGR2 TAX1BP1 UGCG P4HB SLC25A24 MAP4 MIS18BP1 OSGEP BBX CAV1 DYNC1LI2 PTPRM JUNB FSCN1 NDUFA8 CHCHD10 NANS NRDC SMARCA1 ROCK1 TOP1 DIS3 KMT2C SPRY1 PFKP BRWD1 COX5B GALNT1 MRPL18 CDC42BPA IFIT3 UCHL3 VIM ACBD6 PSMC2 SPTY2D1 RUFY2 PHIP FARSA YME1L1 MT1E SLC20A1 TIPARP SART3 BRD4 RTL8A TES ELOF1 VAT1 RNF24 HTATSF1 PTEN CSDE1 CHD2 CST2 COX14 TSC22D4 SPART TLK2 TMEM245 LAMB3 AXL HDAC6 OGA PIAS1 MRPS33 SRSF4 DHX36 SLC12A2 GPATCH8 RANBP9 CANX CTNNB1 PHLDA2 ISCU CDV3 AKAP8L RGS10 TASOR2 ANXA6 CYBA MYO1B ALCAM CXCL8 SH3GLB1 DDX42 OS9 CDK12 S100A6 TPI1 DNAJA1 STAT2 JMJD1C RCN2 RTRAF ZFR SMARCC1 SEC61G PTGES HLA-DMB SMC3 IFITM3 DPP7 PLAT TUBB6 FADS2 STC1 IGFBP7 RPS29 PHF3 ATXN2 PRPF38B TRAPPC1 GPATCH2L CFH PLOD1 ATF7IP RPL8 BLTP1 SERP1 EEF1B2 MARCKSL1 FIP1L1 SAFB2 GBE1 CSE1L CAVIN3 ZNF608 AKAP11 NUMA1 UBE2H ILRUN CEP350 FAM13B STX2 NDRG1 ITGA2 ITGAE PAM PDAP1 C8orf33 SERTAD3 HLA-DPA1 PTPN12 ZNF292 WBP11 PHF20L1 CDKN3 PI3 HDHD5 EPRS1 GON4L SPAG9 DNAJC15 FLOT1 COMMD3 APP SRSF9 LARP6 MYH9 HLA-E RSRC2 TRIB2 RPLP1 IDI1 ANKZF1 EDARADD SREBF1 ZNF106 PRNP YY1 MTF2 FN1 POMP RPL18A RPL37A CLINT1 EIF3A SAA1 TTC1 PRRC2C CD99L2 ACSL4 TMX1 NUCLEOLIN NOLC1 MED4 MRPL51 CAPN2 CHCHD2 VPS29 TIA1 SBNO1 GAPDH RPSA STK17A PSME1 MAP4K4 SEMA3C SLPI DAD1 CCDC66 MACF1 CHML CCNI MTLN CHD3 GPX3 CCDC69 ARPC5 MKLN1 SKIC3 GNG12 DAP ABCF1 CCDC137 MXI1 NICOL1 PGK1 SAA2 PLIN3 G0S2 ALKBH5 CD9 LMAN2 USP22 RPLP2 MMP1 PBXIP1 FUCA1 TSPAN19 CDH11 MATR3 DDX39B GOLM1 GNPDA1 MGST3 S100A16 ARPC4 TIMP3 RPL39 PSME3 NASP DDX27 EMC8 ZFAND5 PXDN RPL10 LRRC75A DDAH2 SMCHD1 SMC1A BMS1 REV1 ARPC1B ALDOA LGALS1 NUDT14 MFAP1 PSMC4 SYNJ2 APRT OSBPL8 PLCG1 PHLDA1 PAICS CREBBP MOCS2 ATOX1 NHERF2 TUBB GLB1 NREP MMP14 PRSS23 ATP5MF PTPN11 RABGAP1 CSNK1A1 GTPBP4 SUPT5H AR PHF6 CAMSAP2 CCN1 TXN2 LTN1 CUL5 DIMT1 BAX MSL1 SERPINA1 SMARCE1 RPL35 NAP1L4 SAV1 DFFA ATP5MJ ALDH9A1 LCORL JAK1 RPL32 MESD HNRNPUL2 CCDC50 PTMS TAGLN2 UBE2Q1 RPS2 LAMTOR4 NFIC KTN1 SLC25A36 ACBD3 PPP1R12A RNPC3 ARHGAP12 TMEM219 OSBPL9 LOXL2 APLP2 KRIT1 SCYL2 NPC2 BOLA3 ARGLU1 DDX5 ACBD5 MRPL36 ZMYND8 TFAM SLC30A9 UBE2K ERBIN IGFBP4 ARPC5L VEGFA URI1 PPP4R3A KCTD20 PHF8 HLA-DRA PGRMC2 TNRC6B CSTB CENPW DDIT4 CST3 SLU7 GOLGA4 RHOC RNF115 ATP6V0E1 P4HA1 PCYOX1 ASXL1 CDC5L TMOD3 PSMB6 SOS2 SP100 ATP5MC1 PKM WDR83OS WIPF2 LEO1 TRIP11 DSTN BAZ1B ANXA2 FOXP1 TAX1BP3 ASPH CDK10 IK RPAIN IRF3 NOP56 PAK2 TNFSF15 RPSA2 BIRC3 MARCKS ZNF354A BRD3 CCNG2 FXR1 SLTM EIF5B TTC3 PSME2 CTTNBP2NL CDKN1A ERRFI1 ASH1L NME1 SMIM29 HPCAL1 N4BP2L2 PSMF1 DVL1 EED LUC7L3 SOCS4 FTH1 ADAM10 VRK2 ANGPTL4 CMTM7 ACAT2 MBOAT7 KDM1A AKIP1 CEP170 BCAP31 RIF1 DHX40 HP1BP3 EFNA5 SPATS2L MAD1L1 SVIL PTP4A2 MARF1 DNM1L TFAP2C TUFM CD74 TUBA1A SLC38A2 ANKRD11 FAM32A RBM17 HECTD1 RBM5 ITGB1 ZNHIT6 ZRANB2 S100A10 CFL1 SLC25A37 HEXIM1 PTGES3 ESCO1 TOMM7 ZZZ3 PDCD4 STT3A NET1 ENO2 PPM1A HIPK2 ATP1B3 GTF2F1 KAT6B MIER1 EFCAB14 CERS2 MYOF EIF4EBP1 TLN1 MORF4L2 PRP4K RPA3 GPI NDUFS1 BPTF MLEC MTHFD2L RER1 DKC1 LCN2 COX8A ZNF451 LPIN2 BANF1 DYNC2I1 UPF3B FTSJ3 VIPR1 SETD5 RO60 KIAA0586 ATF6 MAGI3 DLG3 PPP6C SAT1 SMARCAD1 TBCC TCEAL4 ALDH18A1 BDP1 HCFC1R1 HMGN2 TNFRSF12A DHX16 ICAM1 WAPL RPL19 RPS4X CLTB SYNRG NARF ABRACL STAG2 TPR RPL41 CALB2 TXNIP FNBP4 HNRNPR VAMP8 TPBG UBTF FEN1 GOLGB1 ECE1 ANGPT1 GOLIM4 MIA3 PRDX5 FXYD5 CCNY MEF2A IFITM2 NDUFB2 RPS21 XPA ECHDC1 TAF15 CPE NQO1 CAVIN1 COPE CHD4 RPL9 UBAP2 SNRPF BRK1 CTSD CLPTM1L SHISA2 HSPH1 EIF4G1 SRRM2 SCAMP3 CST1 PRXL2A POLR2L KMT2A EEF1A1 BRD8 CCAR1 PPT2 TGIF1 NUFIP2 S100A13 VSTM2L SRGN RPL12 C1R UQCR10 GLRX2 UBE3A PDZD11 AKAP9 TNFRSF21 ADSS2 BNIP3 RERE S100A3 ZKSCAN1 TAOK1 USP34 PSMB9 CCDC124 RBFOX2 ERO1A RPL30 DDX55 AKR1B1 TMEM205 BTG1 RPS19 EXOC5 PDCL3 ZCCHC7 PTCD3 SNRNP200 TEAD1 EZR SRSF6 HSP90AB1 DCTD RNF19A UBE2R2 NNMT EZH2 ARLN RBM6 GNL3 NIN MEA1 BRCC3 SF3A3 ZBED6 SETX WASHC3 MFSD2B JTB TFPI2 RBBP4 CCDC85B SH3BGRL3 MBNL1 CD68 ANKRD12 GATAD2B CD82 EMP3 SMARCA4 CPSF2 PDS5B GADD45GIP1 RESF1 ZC3H14 ANXA5 FNBP1L ARHGAP29 AK4 YBX3 COL13A1 RNF5 ENO1 S100A4 PRDX3 TBL1XR1 CCND1 ZFC3H1 WASHC2C PRDX1 SMURF2 DNAJC25 TNFRSF11B RNF44 TCEAL3 SFPQ CDC123 EIF4A3 U2SURP ISG15 MAP1B JUN THRAP3 PABPC3 MRPS15 RPS3A SLC16A3 PIH1D1 CXCL1 PDGFC HNRNPM TXN SYNE2 SEC31A PKN2 SSBP1 PPP4R3B TLE3 YES1 UQCC5 CREBRF SYNCRIP CHD8 SPCS3 ITCH DPH3 ILF3 IFI30 PPP1CB DDX3X MZT2B HSPA8 CXXC5 BAG6 DPM3 BOD1L1 GTF2H5 AKR1C3 XPC YBX1 BTN2A1 CCDC47 CLIP1 GATAD2A ACTB KRT10 USP53 ATRX SS18L1 STRN3 HSPD1 HINT2 LRRC8A PGAM1 CTNNBL1 KDM5B DHRS7 COPB1 UBE2L6

Column: oncotarget-09-23274-s003.xlsx-iv_allcells_postcc_clustr1-Unnamed_0
Caption: differential gene expression in glucose- versus fructose-cultured ITGA6-expression cells. For full gene list see **Supplementary Figure 5Av**
Genes (1185): POLK MIB2 HNRNPA1 CST2 GPATCH4 CLIC1 BOD1L1 BAZ2B DDX39B CD9 SLC25A36 NRP1 MAP4K4 CXCL8 RPL36AL CAPZA1 CEP170 TNFRSF10A STX17 AFF4 USP16 EXOC5 EIF3A UBA52 SUB1 LRP5 APRT ATP6V0E1 CALD1 CHCHD10 NSD3 NKAPD1 STAT2 TAX1BP1 SUMO2 HNRNPU FAU MZT2B SAMD8 NUDT14 LCN2 SNX16 RNF168 CD68 MIF BZW1 SEC61G SPART CHD8 ATP5F1B MAEA MAP4 PFKL LOXL2 USP34 RPF1 CAMLG SPCS3 GPR107 ATP5MJ EZR ACTR2 RPAIN BSG CCND1 CALB2 JMY HTATSF1 PKN2 NUMA1 RAP2B ANKRD12 PLAT DDX24 NDNF MTHFD2L CBX5 NIT2 CUTA COX7C CCDC137 ALDH18A1 GTF2H5 CD74 MAL2 RPA3 ITGA3 RNF5 ZMYND11 KMT2C TXN GOLGA3 VRK2 RPS15 YES1 PRKDC COPB1 VDAC2 CERS2 APP RPL27 TMEM219 C5orf24 ZNF33A LRPAP1 FOXP1 ZEB1 RHOC SEC31A HLA-DQB1 UBTF IGF2R TUSC2 LSM1 RPL18A SSBP1 RAI14 GPX3 ARHGAP21 SMIM41 CIB1 PFKP PLEK2 COXFA4L3 EIF4G1 RPS10 ZNF292 RPL12 TMX4 RAN CXXC5 S100A11 AXL CTTNBP2NL ZNF608 DDX5 RER1 EDARADD BAIAP2 MRPL18 CHD2 ASXL1 SIL1 PNPLA6 TSPAN19 DAD1 CDKN1A ASH1L ERCC6L2 ARPC4 TPM4 AKAP9 PGK1 RPL24 SHISA2 SAFB2 AKR1C3 JUN CPE SMARCA5 VPS29 ZDHHC17 TSPO OGA CAPG PPP4R2 BCAT1 CREBRF SRSF4 ERH MTF2 GTF2F1 AKAP11 G0S2 PHIP MAGI3 ACBD3 IGFBP7 NDUFB2 DCTD SLC39A1 SPAG9 TGIF1 MBIP TMEM156 NR2F2 SLC25A37 CLINT1 DPM3 IK IDI1 TEAD2 SH3BGRL3 TMEM18 SNRPB2 SP100 NCOA3 PCSK5 GTPBP4 MEF2A EIF4EBP2 EIF4A3 MRPS18B KIF5B TPM3 CDC42BPA LTN1 ZNF354A FTH1 SMIM14 USP33 RPL28 ZKSCAN1 CDV3 MRPS15 TUBA1A ARHGAP29 RNPC3 CDK10 IGFBP4 DHRS7 CMTM7 CTNNBL1 RO60 HNRNPA0 CD63 CDC16 BLCAP ALKBH5 ARLN BOLA3 HSPA1B TSC22D4 ZNF37A CREBBP NDUFA8 TMEM258 NDUFA3 UBE2H PRDX1 LARS1 NEU1 TES JARID2 GSTO1 ZNF195 NIPBL RABGAP1 PAM RPS24 MAT2B SSR4 ROCK1 ECHDC1 ISG20 PDS5A G6PD LSM14A HLA-DRB5 HNRNPR H6PD ST3GAL1 POLR1D ARRDC3 ARGLU1 IRF3 WDR83OS CCT6A BCAS2 ODC1 FIS1 PRPF39 LAMTOR5 COX6B1 PAK2 CDK5RAP3 LAMP2 MAP1B CD82 DHX16 TMOD3 S100A10 HMGA1 PDIA3 EMP3 ERI3 CHD1 EEF1B2 TAOK3 RSL24D1 HNRNPM ZFAND5 NCBP2AS2 FNBP1L ATP5MF ADORA2B UBE2L6 OST4 LSM3 SAA1 PFDN5 MTLN KIAA0586 RIF1 KTN1 NUCLEOLIN MAT2A NNMT EIF5B MIS18BP1 BTG1 RBIS ANGPT1 DNTTIP2 SERPINE2 HIPK2 NRDC U2SURP PPM1G PBRM1 OPA1 SMARCC1 SETX HIF1A MARCKSL1 FEZ2 ING2 PARP1 HLA-DMB CTNNB1 FAM13B ITCH SCAMP3 MAGI1 ZZZ3 MYH9 OS9 LAMB3 VIPR1 MACO1 RPS16 DHX9 HINT1 PLIN3 SMURF2 FIP1L1 USP11 COMMD3 MMP14 CXCL1 GBE1 TNFRSF12A NOP53 FRA10AC1 ZC3H13 COX5B HSP90AB1 ANXA6 IL13RA1 CPEB4 THOC1 PPP6C PTP4A2 KCTD20 HDHD5 BAZ1B TNFAIP2 STK4 SLC12A2 PRP4K XPC HSDL2 HINT2 ADAM8 MBOAT7 STT3A STC1 GALNS DHX40 TAOK1 CDKN3 FUCA1 SERPINA1 C19orf33 APLP2 NAMPT TBL1XR1 SOS1 TFPI2 ATP5F1E FARSA ACTN4 WAPL NDUFA1 UBR5 NDUFAF8 PLCG1 CDH11 WDR1 SNX3 CCDC47 RPL32 MARCKS NOL7 TNFRSF11B RPSA CDKN2D CAV1 UCHL5 ZNF462 LUC7L3 TCERG1 DDX3X SLCO4A1 RNF213 GNPDA1 TIMP3 PBXIP1 TERF2IP MICOS10 CLIP1 BTN2A1 NOP9 LRRC75A RPL7L1 RBM17 LMAN2 GOLGB1 ANGPTL4 S100A16 ISCU RAB11A NARS1 SYNE2 CAVIN1 METTL26 MRPL51 THRAP3 TUBB SYNCRIP CHMP1A LARP1 BRD4 TAX1BP3 NUFIP2 CEP162 TAGLN2 ASPH AP1M1 STRBP BRD3 YBX3 CLCN3 BNIP3 BCLAF1 SLC16A3 SRGN KPNA5 SERP1 CD163L1 HSPBP1 SLC2A6 MORF4L1 STAT1 ZNHIT6 HNRNPH3 RNF44 GAPDH SLC5A3 DCTN3 BDP1 CAMSAP2 HMGXB3 HPCAL1 COPS6 SUPT16H ABCF1 LTAP1 HP1BP3 PTPN1 MSL1 RPS29 GALNT7 HDAC6 MBNL1 RPS27A PPM1A LDHA HLA-DRA ZRANB2 IFIT3 CCNY UBB SLC25A24 HLA-DRB1 RPS21 TRIP11 BBX LAPTM5 SESN3 HLA-G BMS1 DIMT1 HNRNPH1 TMF1 TRAPPC1 DDX21 TSTD2 NECTIN2 SKIC3 B2M CTDSPL2 PRSS23 RPL39 EMC8 OGFR AP3B1 PHF20L1 ICAM1 TBCC TUT4 YIPF6 HNRNPC ADGRF5 DIS3 RPS4X MT1X TXNDC17 CSNK1A1 MDM4 MRPL52 ATRX DDX17 SLC20A1 PAWR LIMA1 MAGT1 AKIP1 PSMD12 RECQL SF3A3 TFAM PLOD1 LGALS8 COPE PCGF3 C6orf62 GPX1 ENO2 ALDH3A2 ELAVL1 CAVIN3 RPL37 LDB2 PSME1 MAGED2 CKS2 ITGAE ZMYND8 SRRM2 COX14 DFFA PRDX5 CHRAC1 CCDC88A HSPA8 HSPH1 CCNG2 RPS13 CLTB ATF6 UQCRH HEXIM1 ABRACL TTC31 TSPYL2 NARF GNL1 BRWD1 PCM1 DUSP4 SAT1 NPC2 THUMPD3 BDNF LPIN2 TIMP1 SDC4 TRIM8 SLC39A11 PDCD4 ARHGAP5 MRPL24 SRP72 CRIP2 VPS26A STAU1 RPL8 EHF BRD9 ZC3H14 DDX42 IFITM3 NET1 KMT2A EIF3K CANX SYNGR2 FAM32A NHERF2 CHD3 ZNF580 ILF3 WASHC3 JUND ADRM1 CST3 KRT10 UBA2 DDAH2 CST1 CD2AP PDCL3 FSCN1 ITGB1 ATP6V1F ELK3 RERE S100A13 TRAPPC2L CLPTM1L EFNA5 GPSM3 SH3GLB1 BANF1 KDELR2 MKLN1 MATR3 RPL9 CPSF2 SMARCA1 SUCO TTC1 RPL30 SERF2 UQCRQ HOOK3 DLX2 NREP HAS2 UPP1 TMEM205 CFH CAPRIN1 PFN1 MYO1B TCEAL3 ATOX1 RPSA2 ATF7IP MSI2 S100A3 SELENOM SPATS2L OAZ1 ALDH9A1 FRMD6 RHOBTB3 SMARCE1 ADIRF BAX BIRC2 PTPRM PTPRA WIPF2 RPS11 ANKRD11 ZFR MRPL36 SPTY2D1 SOX4 ITGA11 KDM3A RPS28 TMED2 AP2S1 ECPAS AKAP8L SMARCC2 H1-0 BRD7 S100A4 TXNIP MLEC DDX27 PEG10 PSMA3 RPS3A SEC31B RPS2 ZCCHC7 ODF2L JMJD1C IFT74 ANP32A UBC KMT5B DYNC2I1 MMP1 RPL31 STIM2 RESF1 NINJ1 AGPAT2 MAPKAPK5 STRN3 DCP2 TFAP2C ISG15 FN1 FEN1 S100A6 CSDE1 AGR2 ZNF451 CCNI RBM26 RCN2 BTF3 TRMT11 RBM6 MFSD2B PAPOLA PTPN13 TIA1 UBE2Q1 C1R PHLDA2 NFE2L1 PPP1R12A PSMC4 TIPARP REV1 GOLGA8B ARHGAP12 TLN1 RNF115 JAK1 RPLP2 RAD21 DVL1 SETD5 N4BP2L2 EEF1A1 RPL35 HLA-E RGS10 NR3C1 TASOR2 NANS USP22 ARHGDIB G3BP2 PTPN12 SOCS4 SRSF6 KRAS COX6C CFL1 SRSF5 LRP10 PIK3R1 ZNF7 PKM SREBF1 PPIF HLA-DPB1 JRKL P4HB CDC5L KPNA4 CENPW ATM SMAD5 MIA3 RPL38 CDCP1 TIMM23 TIMM13 RSRC2 CTTN ZNF106 PRPF38B NQO1 SMC1A PIGQ NCBP3 USP14 CSE1L PAICS MRPL3 NFIC PSMB6 BRD8 PPWD1 VAMP8 EIF6 SNW1 SMG1 ALCAM TGOLN2 PCYOX1 NPEPPS CEP350 TNRC6B PLAC8 GPATCH8 MFAP1 PPIG NDUFA12 PGAM1 ANXA5 FSAF1 TMEM160 NCOA6 ARPC5 BRK1 ACSL4 P4HA1 SF3B1 NDUFB7 BLTP1 AK4 GTF2A1 RPL19 STAG2 NFATC2IP PHF3 TEAD1 RBBP4 LGALS1 CCAR1 IFT81 VPS13C TUFM UBE3A FXYD5 ARL2 SLC43A3 ZC3H11A DDIT4 TAF1 SLAIN2 DDX55 STOML2 ARPC1B ROCK2 EEA1 SETD2 RPS19 CD320 TSR1 UQCC5 PRXL2A SLC30A9 IPO7 SLC38A2 PGRMC2 KDM5B MGST3 VSTM2L GALNT1 BIRC3 GSPT1 ITGA2 MRPL28 GIGYF2 RUFY1 SLPI ACIN1 NCOR1 PIK3C3 ELK4 YY1 TRIM44 CSTB LAMB2 ADAR RBM28 ESCO1 FLOT1 CSGALNACT2 RNF24 SMARCA4 MORF4L2 VIM ARPC5L PSAP RPL3 WDR46 SREK1 H2BC12 IWS1 ZFC3H1 UCHL3 GADD45GIP1 VEGFA RPS12 REEP5 CAPN2 GON4L PDGFC FER AASDHPPT XRN2 ATXN2 STK17A PROCR DNAAF2 NPTN PRPF31 SECISBP2L SMIM29 TADA2A AKR1C1 P4HA2 EPRS1 TNFRSF21 RPLP1 OSBPL8 FXR1 RTL8A PRDX3 DNAJA1 TPBG KRT19 COPRS CCN1 SNX9 MED24 COMMD6 LEPROT SEC63 TNFSF15 MESD MMP11 RBM25 EIF4EBP1 ADAM10 UBE2K TRNAU1AP FOSL1 VPS53 PNN RIOK3 NICOL1 UQCR10 AKR1B10 UBE2R2 HLA-DPA1 KAT6B ELF2 ANXA1 IFNGR1 CDA SNRPF MYSM1 MEA1 RBM5 PIAS1 NDUFB3 HUWE1 DMTF1 EBNA1BP2 ZNF76 PRPF3 RACK1 PI3 CCDC85B MTREX FAM107B CD99L2 SBDS AKAP13 UGCG TRIB2 RANBP9 TCEAL4 NKX3-1 SCAND1 COX7A2 HNRNPUL2 GFUS IFI30 ARL6IP1 RAB5A ZNF593 PSME2 EP300 PRNP KIAA0232 ALDOA IL6ST SAA2 ZNF326 CTSD PXDN EPS8 NEMF HIGD2A HECTD1 SUPT6H ERRFI1 COX8A RBM41 ITGA1 UTRN SLTM UACA MAPKAPK3 CCDC43 PTMS MRPS33 RPL35A PDZD11 ANXA2 GOLIM4 EIF4B PSME3 BMF DDX6 REST NASP PPT2 CSRP1 CFAP97 MARK3 NBEA RXRB CLDND1 H4C3 ILRUN BAZ1A ARHGEF12 SNX2 PSMC2 CSF3 MAD1L1 PTPN11 CDK11A MGST1 TPI1 SUPT5H PTCD3 NDRG1 CEP83 PPFIA1 PCNT LARP6 RB1CC1 ZNF148 CCDC50 ZNF146 ERO1A ZNF638 FMR1 PSMD8 RPL10 ACTB CUL5 ATP5MC1 ATP5MG TACSTD2 CHD4 KCTD3 RPS5 FTSJ3 NACA2 RPS9 DST THOC2 MACF1 BRCC3 TOP1 JTB ZBTB38 RFC1 AGL GOLM1 KLC2 MYL9 MAP4K5 RBFOX2 SKIL LGALS3BP SMARCAD1 PSMF1 ACBD5 TPR WDR43 DYNC1LI2 CFAP298 NME1 SEMA4D TAF15 ALKBH7 TLK2 ECE1 CHML NIN TPP1 FNBP4 LMO7 PSMB7 VEZF1 LEO1 POMP TXN2 AHSA1 CREB3 KEAP1 POLR2L RPL37A PPIA C8orf33 SYNRG BABAM1 SPRY1 RAE1 TMPO NR2F1 NKTR PLOD2 TM9SF3 ENO1 ITGA6 SPEN CHCHD2 GATAD2B NDUFA13 KATNBL1 PTEN MARF1 SNRPD2 AKR1B1 PLIN2 CSNK2B MYL6 CEBPZ NDUFA6 FTL BPTF ADM MIER1 GATAD2A GOLGA4 ATP5MK NOLC1 RNF8 GRN DDX51 SERTAD3 GPI NAP1L4 DDHD1 GGH MRPS18A LAMTOR4 PDAP1 SFPQ TTC3 MXI1 TMX1 SLU7 B4GALT1 ETS1 LAS1L PRRC2C TSC22D1 CKAP2 ARPP19 PDIA4 LAGE3 TNPO2 TAPBP

Column: oncotarget-09-23274-s003.xlsx-iv_allcells_postcc_clustr1-gene
Caption: differential gene expression in glucose- versus fructose-cultured ITGA6-expression cells. For full gene list see **Supplementary Figure 5Av**
Genes (1171): TAX1BP3 ATP6V1F DNAJA1 BAX ASPH AP1M1 SSR4 KPNA4 KAT6B CST2 ZFR PSMD12 LGALS1 SMARCAD1 TAX1BP1 FOXP1 TMEM219 N4BP2L2 LAMB3 PSMB7 CHD4 ALCAM HMGXB3 TXNDC17 NHERF2 BTN2A1 NRP1 STOML2 SLC16A3 CD9 PLIN2 BMF P4HA1 RPS3A HNRNPC DST C6orf62 PHF20L1 TMX1 VEGFA SHISA2 BRK1 MARK3 LRP10 ATP5MF CFAP298 SPART ALKBH7 COX8A CD320 PLAT SCAND1 SIL1 ATP5F1B PRPF38B FXYD5 COPRS EEF1B2 TPR HLA-DRA ATP5MK GOLIM4 RPL37 COX6B1 MED24 RAD21 FEZ2 MIA3 RBM28 PSMB6 FXR1 CAV1 NPEPPS AXL RPL3 UBE2K TOP1 RPL38 LAMP2 HSPA8 TADA2A MMP1 HNRNPU KDM5B AGPAT2 LARP6 DDX24 ZBTB38 RPA3 KTN1 FARSA SUMO2 CHRAC1 BAZ1A MYO1B ST3GAL1 PTP4A2 GAPDH G0S2 TRIM44 CSRP1 CTNNBL1 NR2F1 PAPOLA SUPT16H ALKBH5 TRAPPC2L USP34 PSAP PPT2 RANBP9 HDHD5 ZNF608 NECTIN2 RXRB NCOA6 CLIC1 EIF4EBP2 ANXA6 NIPBL SPEN FAM13B PDCD4 THRAP3 BCAS2 PDIA4 STC1 JRKL FRMD6 RPLP2 ADRM1 PPWD1 TIPARP RSRC2 MLEC ICAM1 STX17 ZNF146 HNRNPA0 DCTD PI3 RBM17 ZRANB2 ADAR BANF1 MIER1 IDI1 UBB HNRNPA1 RNF168 SKIL CDKN3 NDUFAF8 PAK2 ATP6V0E1 RPS29 NACA2 MSI2 CLPTM1L DHRS7 SMARCC2 DHX40 TXN LTAP1 ANXA2 FLOT1 SUPT5H EHF NDUFB3 HINT1 PDZD11 MTHFD2L CAVIN1 NIN KIAA0586 SECISBP2L RPS16 MORF4L1 RNF115 TEAD1 POLR1D PRSS23 PGRMC2 CALD1 SOX4 ZNF580 ITGAE EDARADD SUB1 SETD5 ILF3 ARPC4 RPL30 EEF1A1 FSAF1 RPL32 RNF5 MATR3 NFE2L1 OGA JUND NIT2 CLIP1 RPS11 RPSA2 RAN NOP53 CHD1 MDM4 NARF PAICS HEXIM1 GTF2H5 MAT2B KMT2C GNL1 TM9SF3 MTREX SLC25A36 SPRY1 ACTN4 ACSL4 BTG1 BIRC3 RPS28 CHD2 LCN2 NFATC2IP TMEM258 EIF4A3 ODF2L MACO1 SREBF1 GGH ACIN1 ARHGEF12 H4C3 PNPLA6 COXFA4L3 CST1 CDA HSPH1 POLR2L MARCKSL1 SEC31A ZNF326 SDC4 CSTB CTNNB1 LAMTOR4 IFNGR1 CAMSAP2 DDX5 ELF2 TSR1 CCDC43 MAP4K4 RPS13 ERO1A COX14 DMTF1 ARHGAP29 MACF1 TNFSF15 SNRPB2 CD74 CSE1L HLA-DPA1 RNF213 SMIM29 PXDN IFITM3 MARF1 MYL6 EIF4B SLC12A2 EMP3 JMJD1C MKLN1 IFT81 RPL18A CAPN2 PPM1G ABRACL AASDHPPT PDIA3 ZFAND5 RAB5A ACTR2 ITCH FTL AKAP11 NR3C1 AKIP1 STAT1 UBE3A HTATSF1 ISCU HNRNPUL2 APLP2 PEG10 SRSF5 STRN3 ANKRD11 EIF4EBP1 LAGE3 RBM41 SLC38A2 SLC25A37 S100A6 PTPRA SMARCC1 CUL5 RPL19 MIS18BP1 TNFRSF10A NAP1L4 UGCG NSD3 CDH11 ARRDC3 DCP2 SOS1 USP14 PFKL ERH ZC3H14 TNRC6B NKX3-1 USP22 ZNF462 TNPO2 SP100 RPS10 TACSTD2 ZCCHC7 CD82 AHSA1 CREB3 NKAPD1 KMT2A SLC2A6 APRT PSMC2 COMMD3 DDX42 SEC63 TERF2IP MAGT1 NDRG1 SLC20A1 ASXL1 IPO7 EIF5B SH3GLB1 ATM NDUFA6 LARP1 REV1 CD68 TFAM ECHDC1 HP1BP3 ADIRF ELK4 B4GALT1 CRIP2 PTPN11 GIGYF2 DCTN3 HLA-DMB RTL8A DDX3X MRPL51 GTF2A1 ADGRF5 MAT2A BRWD1 AKR1C1 IL6ST DYNC1LI2 NCBP3 TMF1 PSME1 FRA10AC1 PCNT MMP14 PCM1 RPLP1 AGL RBM5 RGS10 PRXL2A SMC1A ZNF638 RPS21 KCTD20 PKM ELAVL1 HMGA1 PHLDA2 VDAC2 USP16 UTRN FER ALDH18A1 NUCLEOLIN ATP5MG RPS15 SNX2 HSPA1B CDK10 POLK RPL31 RER1 ATF7IP NKTR TPM4 THUMPD3 TIMM13 ERCC6L2 SMAD5 MORF4L2 MTF2 TAGLN2 ARPC1B UQCR10 CFL1 PKN2 CLDND1 ANXA1 DHX16 CHD3 EXOC5 GALNT7 ZNF76 CENPW IGF2R RFC1 LDHA DDX55 MBIP LSM14A ERRFI1 NFIC ZZZ3 DDX21 ATP5F1E ARPC5 NEMF CLCN3 EZR PARP1 TES C8orf33 LEO1 RPL9 S100A11 PRDX3 GOLGB1 LARS1 UBC HDAC6 LMAN2 GOLGA8B ARHGAP21 BDNF FAM32A BOD1L1 LGALS3BP HLA-DRB1 MRPL28 BBX TPP1 RECQL RBIS CCNG2 FNBP4 H1-0 LSM1 EP300 PAM NCOA3 ZNF195 EFNA5 ARPC5L RPL37A TAF15 CEP162 SKIC3 PRPF3 ZEB1 NDUFA3 CAPG AKR1B1 CCDC47 TRIM8 ENO1 MAPKAPK5 NCBP2AS2 SLC30A9 PFKP KLC2 LAMTOR5 ZNF292 MAP4K5 RAI14 ARPP19 AKAP13 DDX6 LOXL2 SRSF4 UBTF THOC2 KRAS RBM26 NDUFA1 CDK5RAP3 ZNF148 UPP1 LRPAP1 GOLGA4 SUPT6H DNAAF2 MAP1B PDS5A MAGI3 CEP350 PRRC2C RPS2 DPM3 FAM107B CCDC88A STT3A PFDN5 KIAA0232 YBX3 CFAP97 YES1 ARHGAP12 MESD RIF1 UACA ING2 TNFRSF21 GATAD2A OAZ1 SRRM2 ANP32A PBRM1 FIP1L1 TSC22D4 LEPROT GALNS ARHGAP5 TAPBP MRPS18B TNFRSF12A ADAM8 CREBBP KDELR2 TAF1 CTSD UCHL3 OGFR TMPO CDV3 ELK3 RNF8 NDUFB7 SMG1 MSL1 UQCRQ GPATCH4 ARLN SBDS THOC1 SMIM14 VRK2 ATF6 NBEA PPP6C G3BP2 SAA1 GON4L ALDH9A1 NET1 GPI HLA-G GPX3 ANXA5 H2BC12 MAD1L1 CCDC50 TPBG LAPTM5 SESN3 CPE CTTNBP2NL PSMC4 GFUS BRD9 IFIT3 RPL8 TAOK1 PRPF39 UBE2R2 SNX9 MRPL52 PSMD8 HPCAL1 NRDC TCEAL3 CMTM7 SMARCA4 LSM3 ZNHIT6 DDAH2 PFN1 STAT2 BAIAP2 ZC3H11A BRD7 VEZF1 GPATCH8 BIRC2 CSDE1 AP3B1 BRCC3 GNPDA1 REEP5 CDC42BPA EMC8 USP33 SF3A3 CCDC137 ARL2 C19orf33 GBE1 SMARCA5 MRPS33 JTB COMMD6 COPB1 UBR5 ECPAS ESCO1 ISG15 EIF3A AK4 SMARCA1 FNBP1L PLOD2 MAP4 JMY SMURF2 FTSJ3 ATXN2 PSMF1 ADAM10 GTF2F1 AFF4 HIGD2A SOCS4 RABGAP1 HLA-DRB5 CD163L1 CCT6A GATAD2B NDUFA8 UBE2H SPAG9 KCTD3 USP11 TIMM23 STRBP UQCC5 HSPBP1 PIK3R1 MBNL1 BMS1 CFH TAOK3 TSPYL2 DFFA BOLA3 NPTN S100A4 S100A13 TRNAU1AP COX7C SH3BGRL3 HNRNPR UBE2Q1 WASHC3 SLAIN2 HSDL2 CAPRIN1 ATOX1 FOSL1 PSME2 LAS1L ZNF7 CD2AP RPS4X ITGA3 IK JUN AKR1C3 ZNF354A ALDH3A2 FEN1 TFPI2 RPAIN TGIF1 XPC ABCF1 MGST1 HSP90AB1 TRMT11 NDUFB2 CTDSPL2 IL13RA1 KPNA5 RBM25 MBOAT7 TLK2 SERPINA1 PRPF31 PPIG CDCP1 RNF24 PRDX5 ARL6IP1 SNRPD2 NDUFA13 ANKRD12 DDX17 ACBD3 BLCAP SEC31B SF3B1 MICOS10 PLOD1 SLC5A3 IRF3 LGALS8 RESF1 PDGFC CHML S100A16 IGFBP4 SEMA4D TIMP1 DAD1 MXI1 METTL26 ANGPT1 CUTA ZMYND11 DDHD1 PROCR RPS9 GPSM3 NOL7 OSBPL8 BAZ2B PTEN IFT74 REST ILRUN CDK11A TCEAL4 TASOR2 IGFBP7 NANS NPC2 EPS8 CHMP1A CLTB PIK3C3 APP TUBB NME1 S100A3 STK4 NCOR1 SSBP1 CSNK2B SLCO4A1 HLA-DQB1 TUFM TBL1XR1 ZNF106 TPI1 CEP170 CPEB4 PPP1R12A CPSF2 GTPBP4 PDAP1 CCAR1 RPL10 RPL36AL PPM1A TPM3 MYSM1 ENO2 SPTY2D1 ZKSCAN1 UQCRH LDB2 CEBPZ TTC3 NAMPT VPS29 NARS1 C5orf24 PTPN12 SMARCE1 SAMD8 RPS5 TIMP3 RBFOX2 XRN2 MFAP1 COPS6 SLU7 ETS1 FSCN1 CXCL8 TRAPPC1 PBXIP1 TXNIP CDKN2D SYNCRIP TRIP11 STAG2 SNX16 HNRNPM RAB11A CHCHD10 SERTAD3 KATNBL1 LIMA1 CDC5L RHOBTB3 NDUFA12 BCAT1 RPL35A VPS53 VAMP8 PCSK5 SREK1 TMEM205 RNF44 HOOK3 PRP4K CXCL1 CREBRF OS9 SERF2 PLEK2 BRD4 YY1 NNMT MARCKS GPX1 CAMLG HUWE1 TSPAN19 SNX3 TNFRSF11B PCGF3 WAPL RUFY1 MZT2B COX5B ODC1 TMED2 FN1 ALDOA SYNRG ATP5MJ ASH1L RPL28 BLTP1 PLIN3 PHIP CIB1 ZNF33A ACBD5 DYNC2I1 STK17A ERI3 LAMB2 NUMA1 SAFB2 ROCK2 PIAS1 RPL24 LPIN2 RCN2 RSL24D1 CALB2 SLTM PPFIA1 PPP4R2 ADORA2B GPR107 RAP2B ZMYND8 SLC39A1 MRPL24 CCND1 RPS12 RPS19 RPL7L1 RAE1 RERE SFPQ PLAC8 CCN1 RPSA EPRS1 MFSD2B MIB2 HLA-DPB1 CSGALNACT2 BABAM1 DDX27 BSG ECE1 WIPF2 JARID2 OST4 NICOL1 PRNP DHX9 S100A10 HECTD1 BRD3 MYH9 VPS26A PTCD3 ITGB1 TBCC RPF1 NQO1 MAGI1 PDCL3 ITGA6 COX6C DIMT1 CD63 RPS24 COPE RHOC GSTO1 TRIB2 EIF6 ISG20 PTPRM CST3 MAGED2 CCNY TUT4 SPCS3 HLA-E VIPR1 HIF1A LRP5 CCNI DVL1 CKAP2 P4HA2 PTMS VPS13C BTF3 SRSF6 PGK1 PRDX1 GOLGA3 PPIF MAEA BRD8 SPATS2L MRPS18A TGOLN2 GSPT1 LMO7 AKAP9 SLPI MRPS15 IFI30 CBX5 SERPINE2 ARHGDIB PTPN1 KIF5B SCAMP3 BAZ1B RBM6 PLCG1 ZNF593 EIF4G1 FAU PHF3 KRT10 SLC25A24 ZDHHC17 SNW1 LRRC75A FIS1 P4HB TMEM156 SLC43A3 AKAP8L DUSP4 MAL2 GRN SYNE2 CXXC5 CLINT1 B2M HAS2 KRT19 SETX TMX4 TSTD2 LUC7L3 KMT5B MEF2A TTC1 WDR1 MEA1 UCHL5 CSNK1A1 VIM PAWR ITGA1 ZNF451 NUDT14 BPTF SEC61G PGAM1 PRKDC PCYOX1 TNFAIP2 TLN1 UBA52 CKS2 EEA1 UBA2 NREP PSMA3 RPS27A ITGA2 H6PD TMOD3 FMR1 RBBP4 MT1X SNRPF ATP5MC1 RPL39 PNN SAT1 OPA1 CEP83 CD99L2 AP2S1 RPL12 BDP1 ROCK1 JAK1 IWS1 WDR83OS FUCA1 DDIT4 CCDC85B VSTM2L CANX FTH1 GALNT1 RPL27 GOLM1 SRGN TSPO SETD2 MRPL36 MAPKAPK3 SERP1 STAU1 MGST3 DDX39B RIOK3 AGR2 RB1CC1 CTTN RPL35 ATRX SUCO U2SURP TXN2 CDC16 MTLN KDM3A DNTTIP2 ZC3H13 MYL9 RNPC3 HIPK2 HNRNPH1 PPIA ANGPTL4 EIF3K CHD8 CHCHD2 KEAP1 UBE2L6 HINT2 CSF3 TUSC2 MRPL18 TIA1 TEAD2 TCERG1 ADM ACTB TUBA1A TMEM160 SRP72 LTN1 TSC22D1 CAPZA1 HNRNPH3 CERS2 NUFIP2 ZFC3H1 RACK1 SAA2 ZNF37A MRPL3 CDKN1A TFAP2C RO60 EBNA1BP2 NOLC1 ARGLU1 TMEM18 BNIP3 WDR43 SYNGR2 BCLAF1 DIS3 MIF GADD45GIP1 POMP G6PD PSME3 BZW1 COX7A2 YIPF6 C1R NR2F2 NASP SELENOM NEU1 CAVIN3 STIM2
